Paper: PMC4126675
Source: Rummagene, which extracts columns of genes from supplementary tables. Genes are given as human symbols even where the study used another organism, and not in the table's order.

Column: pone.0103625.s001.docx-0-Unnamed_0
Caption: that were similar between the two strain backgrounds are listed in the supplementary section (**File S1**)  Ply-independent changes in expression that were similar between the two strain backgrounds. (DOCX)  Click here for additional data file
Genes (16): CCL2, CCL5, CD14, CD40, CD80, ICAM1, IL1B, IL1R1, MX1, NFKBIA, SLC11A1, STAT4, TICAM1, TLR3, TLR7, TNF

Column: pone.0103625.s001.docx-1-Unnamed_0
Genes (18): CCL2, CCL5, CD14, CD40, CD80, ICAM1, IL1B, IL1R1, IL6, MX1, NFKB1, NFKBIA, SLC11A1, STAT4, TICAM1, TLR3, TLR7, TNF
